Paper: PMC10656923
Source: Rummagene, which extracts columns of genes from supplementary tables. Genes are given as human symbols even where the study used another organism, and not in the table's order.

Column: 12885_2023_11567_MOESM2_ESM.docx-0-Gene_Name
Caption: We analyzed MS data from normal individuals and screened 1**2**  Additional file 2: Table S2. Specific information of 12 lymphocyte-associated proteins in urine exosomes
Genes (12): LGALS8 GBA1 LCK MSN WNK1 PKD1 SPNS2 STK10 WASL CX3CL1 CD58 GP2
